Source: Rummagene, which extracts columns of genes from supplementary tables. Genes are given as human symbols even where the study used another organism, and not in the table's order.

Genes (62): ABCB11, ABCB5, ABCG5, ABCG8, ACAA1, ACADL, ACOX2, ACOX3, ACSL4, ACSL5, ADCY2, ADCY3, AKT3, AMACR, ATP1B1, ATP1B3, ATP1B4, CAT, CCND1, CD36, CDKN1A, CH25H, CYP46A1, CYP7A1, FABP3, FADS2, FASN, FGF2, FGFR2, GCLC, GGT1, GPX3, GPX4, GPX7, GPX8, GSTK1, HMGCR, HMGCS1, HSD17B4, HSD3B7, IGF1, IGF2, KCNN2, MAP2K2, MGST2, NCEH1, NR1H4, PEX6, PEX7, PIK3CD, PPARA, PRKCB, PTK2, PXMP4, SCD, SCD5, SCP2, SCTR, SLC51A, SLC51B, SOD1, WNT5B
Column: animals-14-02996.nxml-Table_7-Gene_Symbol

Paper: PMC11506432
